Source: Rummagene, which extracts columns of genes from supplementary tables. Genes are given as human symbols even where the study used another organism, and not in the table's order.

Genes (1102): TXNDC12, CXCL1, HMGA1, CKB, RPL12, RPS21, PEA15, PRDX5, TFG, RARRES2, GALNT10, DUT, ICAM2, MGAT1, PSG5, SPARC, PSMA5, SEC24C, NRP1, EIF4A3, SIL1, CBX1, CTSD, RCC2, PRPS1, CCT5, TPD52L2, GANAB, LAMA1, PRDX3, RPS16, ANGPTL2, LRG1, CA9, P3H1, PKM, HLA-B, CAPNS1, TSPAN8, B4GALT1, H2AC25, ACTR3, VWA2, ANG, CNPY2, PRDX2, PLXNB2, S100A16, RSU1, ERO1A, SERPINC1, PSMA1, SSBP1, NLN, CYFIP1, CTPS1, ACTC1, GRN, FLNA, BZW2, TAGLN, SNRPB, ADSS2, ANKRD13A, CCT7, GSTP1, EIF3L, DCTN2, ALDOC, MANBA, FKBP4, PAMR1, CAPN2, SERBP1, PPP1R12A, KNG1, FKBP3, GNPNAT1, CCL2, APOB, SERPIND1, CAVIN1, PSME3, ITIH2, RPLP0, YBX1, DARS1, REXO2, RNPEP, RPS15A, IGF2R, COTL1, CORO1C, YWHAE, MCM6, ITGA6, PLAT, STAT1, GFPT1, CNN3, TUBB, CTNNB1, KLKB1, SAFB2, ZYX, EIF3J, POFUT4, FDPS, ADAM9, AHNAK, PGM1, BPNT1, DDX21, PPP1R14B, MATN2, AHSA1, PODXL, ALDH9A1, GLRX3, SERPING1, MAT2A, COLEC10, PSMD2, TIMP1, BID, ARPC2, CHID1, PODN, MAPRE1, LTBP3, CNDP2, VARS1, PAFAH1B3, NUCB2, ABRACL, CAB39, HNRNPA1, BTD, NUCKS1, MAGOHB, NSFL1C, TKT, MAP1A, C4A, CTTN, LGALS1, THRAP3, EIF5, H1-5, MAN2A1, FAT1, CSE1L, LAMP1, UBC, CAP1, COL4A1, CCT8, SFPQ, B2M, MAT2B, TPM4, RCN1, EMILIN1, NAMPT, LAMA4, ERP29, CD44, CDH2, HSPA1A, HSPA5, PSMA6, DDX17, PLEC, TUBB6, AGR2, ILF2, PYGB, RNH1, RUVBL1, GOT2, ARCN1, MYL12A, KRT1, SOD2, GLUD1, ALYREF, ARHGDIA, AZGP1, CAND1, NACA, PLTP, SF3B3, PGM2, MYH9, NAXE, SPON1, PSMC6, SOD3, ECM1, TPM1, NUDT21, SERPINE2, NME2, TXNDC17, LAMC1, KRT8, EPCAM, PRDX1, UGGT1, SSB, IPO7, PHGDH, CDH13, CRTAP, PI3, ACAT2, AGT, PFN1, MYL9, PTBP1, PSMD6, PFKP, PLS3, OLA1, ACO1, S100P, HDGF, PPP2CA, SLPI, C1QB, LDLR, VPS35, GC, SEMA4B, XPO1, MMP1, H2BC21, ANXA3, BASP1, PPP1R7, CLIC4, NONO, PPME1, YBX3, SDF4, GCHFR, ILF3, IGFBP3, NUCLEOLIN, HSP90B1, EEF1B2, CBX5, TNFRSF11B, GBP2, PSMB1, DBN1, ERAP1, RBBP7, MDH2, C1QC, SELENBP1, AP1G1, THBS1, TLN1, ACTG1, GLO1, PITPNA, PDCD6IP, HSPH1, FUCA2, APOH, NECTIN1, EHD4, EFEMP1, SEC23B, COL12A1, HNRNPR, BMP4, GALNT2, NCR3LG1, CARS1, PCOLCE, PSMC2, SH3BGRL, PSMB3, FKBP9, TNPO1, CTHRC1, LTBP1, LSM8, NUDC, SGTA, FBN1, PLS1, YWHAH, TXNL1, UGP2, PSMC1, CTNNA1, SEPTIN7, VTN, ANP32B, RACK1, SFN, SMS, GOT1, LASP1, COL1A1, MRC2, SAE1, CD81, ENO1, UBQLN1, SLC3A2, PGAM1, TNFRSF12A, MMP3, PSAT1, HARS1, YWHAQ, DHX9, CALR, GSTO1, MDH1, MDK, CTNNA2, ANXA11, EIF3E, FBLN5, RTN4, CST3, MAP1B, CMBL, EIF5A, FBN2, DSTN, LGALS3, LUM, SF3B1, STIP1, RAC1, HLA-C, APLP2, MYL6B, KLK6, CAD, CA12, RPS18, HSPA8, TUBB4B, NEDD8, WFDC2, RPS7, EPB41L2, JUP, PPIE, AHSG, KPNA4, BANF1, ACTA1, TXN, PSMC3, S100A4, RHOA, DKK3, PTK7, SUPT16H, ADM, CAPN1, SSRP1, EIF4G1, VWA1, MFGE8, DNPH1, PDCD5, ARPC3, IGFBP7, GLOD4, S100A11, PPIA, SUB1, RRBP1, NIBAN2, VAT1, PRKCSH, COL14A1, CD248, EFNB1, CD46, A1BG, LCN2, SRPX, EXT1, PSMB4, MET, GPI, TUBA1A, EEA1, GIPC1, XRCC5, DCPS, EIF2S1, KRT2, UBE2I, CEACAM1, USP14, PSMD1, NID2, GRB2, LTBP4, CANX, SIAE, PTMA, PFKL, SLC2A1, RPS4X, CFL1, FAM20C, SERPINA3, PPA1, USO1, CHI3L1, MARCKS, HSPA4, PSMA3, ANXA1, COCH, ECH1, SNRPD1, PRCP, HNRNPF, CLUH, COL6A3, FUCA1, FH, GBA1, CAPZB, PGK1, PRMT5, EIF3C, LSM4, EFNB2, RAB14, HGF, CDH6, PSMD3, EEF1A1, GAPDH, PSMC5, CSPG4, CDH17, UBA2, EIF4EBP1, NXN, CRYBB1, FBLN2, IL6, ANXA2, ACTR2, ALB, NUTF2, ESD, LAP3, LTBP2, BLVRA, CFD, INHBA, TGFBI, KARS1, NARS1, LAMB1, VIM, SUMO2, IFI30, VASN, DNAJB11, TSNAX, SKP1, LGMN, PROS1, SLC39A10, CA2, MMP7, PLOD1, MCTS1, EPS8, ALDH1A1, H2BC9, MVP, ARF1, FSTL1, TXNRD1, CCDC6, APP, EIF3M, LMAN2, H2BC14, P4HB, LCP1, SDC1, EIF3B, ADAM10, EIF3F, UGDH, HNRNPAB, YWHAB, KRT19, QSOX1, PSPH, ENOPH1, FPR2, EFHD2, PLAU, PAM, AK2, PGLYRP2, IQGAP1, HSPA13, EPRS1, C1R, CFL2, H3-3A, ACTB, H2AC18, GNPTG, SERPINH1, FYN, RAB1B, EEF1D, PPIL1, OAF, RPL10, PABPN1, CEMIP, QPCT, EIF2S2, LTF, HMGB2, UCHL1, GALNT7, ITGB1, CLIC1, UBR4, AP2B1, RUVBL2, JPT1, VEGFA, MFAP4, MTAP, API5, GM2A, PDIA4, ITIH1, PRDX6, THBS2, TPM2, GRHPR, H3C15, PPP2R1A, WDR1, AP2A2, CGREF1, PLBD2, ADAMTSL2, H2AX, NASP, PCSK9, CTNND1, DDX39B, FKBP7, FAH, BTF3, XRCC6, EFEMP2, VCP, ACLY, DHX15, GCSH, CANT1, COL1A2, SRP9, HNRNPUL2, CIRBP, MTREX, PUF60, EEF2, PPIC, SERPINI1, CLTB, SEPTIN11, C8B, UBE2N, RBM8A, VCL, HNRNPD, HBB, THOP1, RPLP2, AMBP, MGAT5, NQO1, SERPINB6, SRSF2, DPYSL2, EXT2, DNM2, ANP32A, CDC5L, CLU, CS, IPO5, DBI, ISLR, COPB2, TAGLN2, TALDO1, LAMA2, FST, DDT, PPP3CA, LIF, SNRPD3, TLN2, BOLA2, CD109, ROBO1, MACROH2A1, MAN1A1, TFPI, HTRA1, F2, CTSZ, PCBD1, TGFB2, ACAN, HNRNPH1, LMNB2, ATP6V1A, MYO1C, NUMA1, NFASC, GLG1, CBX3, YWHAZ, BMP1, MTHFD1, AP1B1, PCBP1, RAN, PDLIM7, UBA1, TIMP2, COL11A1, B3GNT3, F5, CALD1, PFDN2, PPIL3, FABP5, DYNC1H1, ACTN4, PDXK, SPINT1, MYH10, PCBP2, MYDGF, PYCARD, PPP2R2A, EFTUD2, ITIH4, THY1, RPL18, RCN3, SLC1A5, AKR1A1, ADSL, CMPK1, SERPINA4, A2M, IGF2, CTSV, TUBA1B, CP, HNRNPA2B1, COL6A1, PXDN, SPTBN1, HEXB, FLNC, S100A6, PPIB, DNASE2, LAMA3, ATP1A2, HNRNPA3, GGH, AARS1, KRT9, MSLN, RANBP1, CASP3, FSCN1, NID1, TPM3, COL3A1, HPX, PSMD5, KPNB1, RPS17, STC2, TWSG1, EIF1AX, RAD23B, IPO11, PSMA7, TXNDC5, RARRES1, FAF1, ANXA4, CUL4B, FKBP10, LAMB2, EHD1, FERMT2, DCTN1, OTUB1, NAA25, NPC2, AKR1B1, NCKAP1, SERPINB1, PRSS2, LOX, SMPDL3A, FAM3C, CCN1, PSMB2, CFB, ADAMTS1, COL18A1, PCMT1, C1QBP, DAG1, TUBA4A, FKBP1A, NRP2, DPP3, DPP7, FLNB, PZP, PARVA, MYL6, RPS27A, CD9, HMGB1, PTX3, LGALS3BP, BST1, TOR1B, CTSB, CALM1, CAST, EZR, PSMA4, PRMT1, NPEPPS, TBCA, CBR1, H1-2, RARS1, RPSA, EIF6, H4C1, HSPA9, MYH14, FUBP1, MCM2, KLK11, PSAP, RANGAP1, PARK7, HUWE1, MMP2, CLSTN1, PA2G4, CYRIB, AFP, PROCR, KIF5B, HNRNPK, PTGES3, EIF3H, GART, G6PD, RPS2, PSMB5, CCT3, TCP1, ME1, CDV3, FKBP2, SERPINF1, APEX1, FN1, LSM3, CSTB, HSP90AA1, PLBD1, UBE2V1, CTSH, PLG, PDAP1, BGN, STRAP, PDLIM1, WARS1, DDX1, STMN1, SYNCRIP, TP53I3, CKMT1A, RPLP1, GDI2, TGFBR3, DDAH1, TNC, CAPZA2, SERPINB5, PYGL, HSPG2, HINT1, RAB7A, FRAS1, COL5A2, ASNS, KLK10, ALCAM, LUC7L2, ITGB4, CUTA, ACTN1, KRT10, PSMD7, IGFBP2, CDH1, CPPED1, DDB1, EDIL3, COL5A1, CCT4, RTRAF, LDHB, RAB10, TAF15, NUDT5, HNRNPC, TFF3, NMT1, SDCBP, NUCB1, SET, CAB39L, S100A13, CFH, SPINK1, AHCY, EIF4B, NAGLU, HSPD1, SNRPD2, COPG1, CCDC124, PSMD13, ATRN, UAP1, TFRC, POSTN, RPS8, RPS11, PSMD12, USP9X, NOLC1, PEPD, PABPC3, IGFBP4, CLTC, IGFBP5, COPA, PAICS, TINAGL1, CDC37, ARPC4, LAMA5, DCN, PDIA3, PAPSS2, DDR1, PAPPA, SND1, LOXL2, ACAA2, C4B, P4HA1, HSPB1, MESD, EEF1G, RPL5, RPL4, PEBP1, NOMO1, HBA1, PSMB7, RPS5, SPTAN1, PPP1CA, ERAP2, CCDC80, FASN, PPIH, TPP1, RBBP4, HSPE1, COL4A2, CTSC, HEXA, PLOD2, RPS28, RDX, FBP1, HYOU1, SCG3, TSN, GDF15, ALDH2, CLTA, C3, PLOD3, ANXA5, SPON2, VEGFC, MCFD2, LTA4H, ATIC, LRP1, COPB1, C1S, CCT2, PSMC4, KTN1, RNASET2, LSM7, TUBB3, BCAM, HLA-A, U2AF2, PDIA6, LMNB1, SH3BGRL3, CYCS, CLEC3B, LYPLA1, PCNA, PRDX4, CSF1, NAP1L1, CDC42, PGLS, ST13, PGD, NRDC, ASPH, RPL6, HIBCH, GSS, UBE2L3, MCM3, PNP, F12, PSME2, AXL, RPS12, CTSA, HPRT1, ANXA6, C8G, SEMA3A, MASP1, MPRIP, ASAH1, HSP90AB1, GAL, TPR, COL6A2, GNS, TWF2, EIF3A, NOTUM, COPE, TNXB, RPS3, MIF, NCBP1, IGFBP6, TPI1, GCNT3, DENR, PRPF19, PABPC1, DKK1, PSMB6, HNRNPU, ERP44, GREM1, SERPINE1, GAS6, LYZ, GSN, MINPP1, COL15A1, RPL10A, F11R, CAPZA1, BSG, ATP5F1B, VPS29, NAA15, S100A10, GPC1, OLFML3, ITM2B, TGFB1, SNRNP200, CRKL, MAPK1, SVEP1, CTSL, F10, LMNA, GOLM1, IDH1, ALDOA, GALNT5, PARP1, GBE1, GFUS, EIF3I, QNG1, SOD1, PSMA2, PTPRF, ASS1, CCT6A, B3GAT3, EIF4A1, NEO1, GPC6, TMEM132A, TPP2, NPM1, LDHA, FBLN1, TPT1, CALU, AGRN, SQSTM1, DSG2, YWHAG, GLA, APEH, RBMX, ETF1, VCAN, PTPA, PITPNB, AEBP1, SPOCK1, KRT18, TARS1, NAPRT, PSME1, PREP, ARPC1B, IARS1, PTPRK, REG4, GDI1, SERPINA1, GLRX, NME1, SDC4, FGF19, ENO2, MTPN, CLEC11A, MAP4, CACYBP, PPP1CB, TUBA1C, NAGK, ERH, MSN, PDGFD
Column: oncotarget-06-29929-s003.xlsx-1114-Unnamed_2
Caption: identified 1114 proteins, among which 825 proteins had quantitative values in all three experiments (**Supplementary Table 2**)

Paper: PMC4745773
